Paper: PMC9612946 (part 9 of 11)
Gene lists read by software from the paper's tables and supplementary files (Rummagene). Names were converted to human gene symbols, whatever the organism studied; row order is not kept.

Column: Table_4.XLSX-Glial_cell_type_specific-Unnamed_77
Caption: 2011; Werling et al., 2016. The genes in these gene sets are summarized in **Supplementary Table 4**  Click here for additional data file
Genes (14): OAF, BACE2, LSAMP, PON2, CDK18, CTSA, CAPZB, COMMD9, ASPN, NCF4, CSF3R, NEBL, GASK1A, NIPAL3

Column: Table_4.XLSX-Glial_cell_type_specific-Unnamed_78
Caption: 2011; Werling et al., 2016. The genes in these gene sets are summarized in **Supplementary Table 4**  Click here for additional data file
Genes (14): CNTNAP5, TMEFF2, NR2E1, CD74, TMEM141, PRXL2A, PER3, TRPS1, CPD, USP53, CAMK2A, GRM3, CSK, SLC12A2

Column: Table_4.XLSX-Glial_cell_type_specific-Unnamed_79
Caption: 2011; Werling et al., 2016. The genes in these gene sets are summarized in **Supplementary Table 4**  Click here for additional data file
Genes (14): PDLIM4, FARP1, PREX2, GRIK4, GPC6, MGAT4A, JOSD2, GLUL, SLC5A11, CPOX, CTSB, RBM25, FBXO2, APOD

Column: Table_4.XLSX-Glial_cell_type_specific-Unnamed_80
Caption: 2011; Werling et al., 2016. The genes in these gene sets are summarized in **Supplementary Table 4**  Click here for additional data file
Genes (15): CTSC, HPSE2, MFAP3L, S100A8, FBRSL1, MAMDC2, B2M, SCN2B, ZNF462, SH3RF3, TMEM163, TAGLN, CREB3L2, C10orf90, TPD52L1

Column: Table_4.XLSX-Glial_cell_type_specific-Unnamed_81
Caption: 2011; Werling et al., 2016. The genes in these gene sets are summarized in **Supplementary Table 4**  Click here for additional data file
Genes (15): BLNK, CRYAB, PLS3, GM2A, CTSD, PTPRT, ABCA2, CDH20, TPPP3, SLC44A1, FBXO2, HLA-E, MGAT4C, C1QC, CD38

Column: Table_4.XLSX-Glial_cell_type_specific-Unnamed_82
Caption: 2011; Werling et al., 2016. The genes in these gene sets are summarized in **Supplementary Table 4**  Click here for additional data file
Genes (15): NAV2, PKP4, CTPS1, PYGM, PLSCR4, LRIG1, CSGALNACT1, LRRK1, CDS1, GAB1, CTSS, SORBS1, FGFBP3, FXYD5, GPR37

Column: Table_4.XLSX-Glial_cell_type_specific-Unnamed_83
Caption: 2011; Werling et al., 2016. The genes in these gene sets are summarized in **Supplementary Table 4**  Click here for additional data file
Genes (15): FHIT, MITF, MAG, OLIG1, TPPP3, CTSZ, PRDM16, GRIK5, RBM47, SHISA4, FCGR3A, MPZL2, RORB, CYB5R2, FBXL7

Column: Table_4.XLSX-Glial_cell_type_specific-Unnamed_84
Caption: 2011; Werling et al., 2016. The genes in these gene sets are summarized in **Supplementary Table 4**  Click here for additional data file
Genes (15): SLCO2B1, FAT3, FMN2, CLDND1, HIVEP3, AMPD3, HIF3A, MPO, CX3CR1, TLR4, CYP27A1, USP24, TNFAIP8, BMF, CYP2J2

Column: Table_4.XLSX-Glial_cell_type_specific-Unnamed_85
Caption: 2011; Werling et al., 2016. The genes in these gene sets are summarized in **Supplementary Table 4**  Click here for additional data file
Genes (15): FREM2, CXCL10, TOM1L2, CYP3A5, FOXP2, ITGB2, WWOX, TACC1, MAP6D1, KAT2B, ACSS1, SULF2, GDPD2, P2RY6, FAM107B

Column: Table_4.XLSX-Glial_cell_type_specific-Unnamed_86
Caption: 2011; Werling et al., 2016. The genes in these gene sets are summarized in **Supplementary Table 4**  Click here for additional data file
Genes (14): ARAP2, C21orf91, PLCL2, ERBIN, MT2A, CEMIP2, PSAP, DISC1, ITGA8, SLC13A5, FRMPD1, PHKG1, ETS2, CXCL16

Column: Table_4.XLSX-Glial_cell_type_specific-Unnamed_87
Caption: 2011; Werling et al., 2016. The genes in these gene sets are summarized in **Supplementary Table 4**  Click here for additional data file
Genes (15): CYBB, PLLP, MEIS2, SASH1, PLP1, MAST4, ILF2, C10orf90, CDH11, PTPRC, FZD10, ABCA8, ELMO1, RGS20, RORA

Column: Table_4.XLSX-Glial_cell_type_specific-Unnamed_88
Caption: 2011; Werling et al., 2016. The genes in these gene sets are summarized in **Supplementary Table 4**  Click here for additional data file
Genes (15): FOXN3, SPATA6, ATP1B2, ITPR2, PPP1R16B, ALDH1A1, WIPF1, TGFBI, SELENOP, CYSLTR1, FZD8, DBNDD2, ABCD2, DNM3, MGST1

Column: Table_4.XLSX-Glial_cell_type_specific-Unnamed_89
Caption: 2011; Werling et al., 2016. The genes in these gene sets are summarized in **Supplementary Table 4**  Click here for additional data file
Genes (14): DCPS, ASPA, MYO1F, COBL, GRIK2, PTN, CYTH4, ZBTB20, FZD9, MYOC, IRF8, FBXL16, CYP2J2, ITIH5

Column: Table_4.XLSX-Glial_cell_type_specific-Unnamed_90
Caption: 2011; Werling et al., 2016. The genes in these gene sets are summarized in **Supplementary Table 4**  Click here for additional data file
Genes (14): CHEK2, NPC2, KLF12, MTHFD1L, LHPP, CERCAM, OTUD7B, FDXACB1, DDIT4, DAB2, GPR155, AGT, GABRG1, LCAT

Column: Table_4.XLSX-Glial_cell_type_specific-Unnamed_91
Caption: 2011; Werling et al., 2016. The genes in these gene sets are summarized in **Supplementary Table 4**  Click here for additional data file
Genes (13): HES5, DDRGK1, HS6ST3, LIMCH1, DAZAP2, ACSBG1, MCF2L2, EML1, PYGM, ANXA11, POC1B-GALNT4, IL10RA, C4B

Column: Table_4.XLSX-Glial_cell_type_specific-Unnamed_92
Caption: 2011; Werling et al., 2016. The genes in these gene sets are summarized in **Supplementary Table 4**  Click here for additional data file
Genes (14): FLNC, LRMDA, ZMAT3, CALCRL, DCLRE1C, SS18L2, RAP1A, LAMP1, GFAP, SOX5, PICALM, AKAP6, OGFRL1, SDC4

Column: Table_4.XLSX-Glial_cell_type_specific-Unnamed_93
Caption: 2011; Werling et al., 2016. The genes in these gene sets are summarized in **Supplementary Table 4**  Click here for additional data file
Genes (13): PTGDS, PLSCR4, GLTP, DEGS1, BBOX1, STK17B, PTPRG, GLDC, DENND1B, SORT1, GPR158, PTPRD, CXCL12

Column: Table_4.XLSX-Glial_cell_type_specific-Unnamed_94
Caption: 2011; Werling et al., 2016. The genes in these gene sets are summarized in **Supplementary Table 4**  Click here for additional data file
Genes (14): FGFBP3, TAB2, GLI2, SORCS3, ALDH1A1, LPAR1, RFPL1, DEPDC1B, CPQ, ELOVL1, UNC80, CA2, GCLC, DENND1C

Column: Table_4.XLSX-Glial_cell_type_specific-Unnamed_95
Caption: 2011; Werling et al., 2016. The genes in these gene sets are summarized in **Supplementary Table 4**  Click here for additional data file
Genes (14): ARSG, CEMIP, LHFPL2, DAB1, GLUD2, DESI1, EMX2, MRO, ATP2B4, DGKB, DHDH, ITPR2, RETSAT, KLHL32

Column: Table_4.XLSX-Glial_cell_type_specific-Unnamed_96
Caption: 2011; Werling et al., 2016. The genes in these gene sets are summarized in **Supplementary Table 4**  Click here for additional data file
Genes (11): EXOC6B, PBXIP1, RHOG, TSPYL2, ZNF710, COL1A2, DHCR24, DNASE2, GM2A, SLC25A18, IL33

Column: Table_4.XLSX-Glial_cell_type_specific-Unnamed_97
Caption: 2011; Werling et al., 2016. The genes in these gene sets are summarized in **Supplementary Table 4**  Click here for additional data file
Genes (11): ELL2, DOCK2, CCL7, NLGN4X, LAMP2, DIABLO, SPARCL1, GPAM, CSRP1, C1QB, RBPMS2

Column: Table_4.XLSX-Glial_cell_type_specific-Unnamed_98
Caption: 2011; Werling et al., 2016. The genes in these gene sets are summarized in **Supplementary Table 4**  Click here for additional data file
Genes (10): SLCO1A2, ATP10B, RGS20, DOCK8, SLC13A3, DIP2A, GPC6, GPX2, SH3KBP1, APOD

Column: Table_4.XLSX-Glial_cell_type_specific-Unnamed_99
Caption: 2011; Werling et al., 2016. The genes in these gene sets are summarized in **Supplementary Table 4**  Click here for additional data file
Genes (10): ARHGEF10, DRAM1, SPON1, GUCY2D, PKN2, TFCP2L1, DIXDC1, CLASP2, SRPX2, ZBTB20

Column: Table_4.XLSX-Glial_cell_type_specific-Unnamed_100
Caption: 2011; Werling et al., 2016. The genes in these gene sets are summarized in **Supplementary Table 4**  Click here for additional data file
Genes (9): GNS, FLI1, DSE, SYNJ2, APOD, PLA2G3, DNAJB2, PLEKHH2, GK

Column: Table_4.XLSX-Glial_cell_type_specific-Unnamed_101
Caption: 2011; Werling et al., 2016. The genes in these gene sets are summarized in **Supplementary Table 4**  Click here for additional data file
Genes (10): DNAJC24, SH3GL3, DDX5, MT1G, DSN1, SULT1A3, APOE, POLR2F, NTN1, GYS1

Column: Table_4.XLSX-Glial_cell_type_specific-Unnamed_102
Caption: 2011; Werling et al., 2016. The genes in these gene sets are summarized in **Supplementary Table 4**  Click here for additional data file
Genes (10): SH3D19, DTX2, CLMN, S100B, PTPRE, DPY19L1, ID3, HADHB, WDR26, GNA14

Column: Table_4.XLSX-Glial_cell_type_specific-Unnamed_103
Caption: 2011; Werling et al., 2016. The genes in these gene sets are summarized in **Supplementary Table 4**  Click here for additional data file
Genes (9): VRK2, MAGEA8, FGD4, CLGN, DUSP15, EBI3, BAALC, CCDC50, HDAC8

Column: Table_4.XLSX-Glial_cell_type_specific-Unnamed_104
Caption: 2011; Werling et al., 2016. The genes in these gene sets are summarized in **Supplementary Table 4**  Click here for additional data file
Genes (10): HEPH, KIAA1958, APC, DHCR24, RTKN, ZFYVE16, UBE2E2, PDZRN4, EGR2, EGFL6

Column: Table_4.XLSX-Glial_cell_type_specific-Unnamed_105
Caption: 2011; Werling et al., 2016. The genes in these gene sets are summarized in **Supplementary Table 4**  Click here for additional data file
Genes (9): SKAP2, ATP13A4, VHL, EBP, GAMT, PLD1, HEY1, EHD1, ACSS1

Column: Table_4.XLSX-Glial_cell_type_specific-Unnamed_106
Caption: 2011; Werling et al., 2016. The genes in these gene sets are summarized in **Supplementary Table 4**  Click here for additional data file
Genes (10): ARAP2, EEF1D, FCHSD2, ERBB4, CPE, HIF3A, EHD4, CASR, MYOM3, NKX2-2

Column: Table_4.XLSX-Glial_cell_type_specific-Unnamed_107
Caption: 2011; Werling et al., 2016. The genes in these gene sets are summarized in **Supplementary Table 4**  Click here for additional data file
Genes (10): SAT1, APOE, UST, H2BC5, PCSK6, MIDEAS, SST, PON2, EFCAB14, SEMA5A

Column: Table_4.XLSX-Glial_cell_type_specific-Unnamed_108
Caption: 2011; Werling et al., 2016. The genes in these gene sets are summarized in **Supplementary Table 4**  Click here for additional data file
Genes (10): PKP4, HSD11B1, EFNB3, NTRK2, BCAS1, PCDH9, CD80, EML3, RSPO1, SDCCAG8

Column: Table_4.XLSX-Glial_cell_type_specific-Unnamed_109
Caption: 2011; Werling et al., 2016. The genes in these gene sets are summarized in **Supplementary Table 4**  Click here for additional data file
Genes (10): EPSTI1, HSDL2, ELOVL1, SSH2, TJP1, OLR1, WIF1, PEAK1, SELENBP1, KLHL4

Column: Table_4.XLSX-Glial_cell_type_specific-Unnamed_110
Caption: 2011; Werling et al., 2016. The genes in these gene sets are summarized in **Supplementary Table 4**  Click here for additional data file
Genes (10): XRCC3, SUOX, JAZF1, ETHE1, ELOVL6, SAMD12, MMD2, HTRA1, TAOK3, DAPP1

Column: Table_4.XLSX-Glial_cell_type_specific-Unnamed_111
Caption: 2011; Werling et al., 2016. The genes in these gene sets are summarized in **Supplementary Table 4**  Click here for additional data file
Genes (10): GRAMD2B, EVI2B, CARNS1, GFAP, TNFRSF19, MERTK, EML1, RIN2, IGDCC4, MCAM

Column: Table_4.XLSX-Glial_cell_type_specific-Unnamed_112
Caption: 2011; Werling et al., 2016. The genes in these gene sets are summarized in **Supplementary Table 4**  Click here for additional data file
Genes (10): RYR1, IL33, SGCD, MAP7, EN2, GLDN, F13A1, ARHGEF26, WT1, TRIM9

Column: Table_4.XLSX-Glial_cell_type_specific-Unnamed_113
Caption: 2011; Werling et al., 2016. The genes in these gene sets are summarized in **Supplementary Table 4**  Click here for additional data file
Genes (10): PPP1R14A, NINJ2, PRODH, ID1, CYP7B1, ENDOD1, FAU, PAG1, DGKG, ISOC2

Column: Table_4.XLSX-Glial_cell_type_specific-Unnamed_114
Caption: 2011; Werling et al., 2016. The genes in these gene sets are summarized in **Supplementary Table 4**  Click here for additional data file
Genes (9): IVD, ENOPH1, SASH1, NLGN4Y, NPTX1, FBXW4, TRIM36, SERPINF1, LDB3

Column: Table_4.XLSX-Glial_cell_type_specific-Unnamed_115
Caption: 2011; Werling et al., 2016. The genes in these gene sets are summarized in **Supplementary Table 4**  Click here for additional data file
Genes (10): FBXO32, MAP3K5, ENPP4, PTK2, PTX3, GLUD1, SLC13A5, GRM5, KCNG4, FCER1G

Column: Table_4.XLSX-Glial_cell_type_specific-Unnamed_116
Caption: 2011; Werling et al., 2016. The genes in these gene sets are summarized in **Supplementary Table 4**  Click here for additional data file
Genes (10): MALT1, FCGR2A, ENPP6, NPAS3, USP15, TLCD3A, TCF7L2, PAX6, GSN, KIFC1

Column: Table_4.XLSX-Glial_cell_type_specific-Unnamed_117
Caption: 2011; Werling et al., 2016. The genes in these gene sets are summarized in **Supplementary Table 4**  Click here for additional data file
Genes (10): ARMC6, L2HGDH, RAPGEF1, FERMT3, OPHN1, EPB41L3, P4HA3, PDE4B, GRB14, DAAM2

Column: Table_4.XLSX-Glial_cell_type_specific-Unnamed_118
Caption: 2011; Werling et al., 2016. The genes in these gene sets are summarized in **Supplementary Table 4**  Click here for additional data file
Genes (10): LGI4, IL12RB1, IFNGR1, FGD2, EPN2, OLFML2B, IL1RAP, MOG, SGCD, ALDH1A1

Column: Table_4.XLSX-Glial_cell_type_specific-Unnamed_119
Caption: 2011; Werling et al., 2016. The genes in these gene sets are summarized in **Supplementary Table 4**  Click here for additional data file
Genes (10): CXCL5, OPALIN, LAPTM5, COL20A1, ERBB3, ERBB4, LGR4, KIF26B, FMO5, ACSL6

Column: Table_4.XLSX-Glial_cell_type_specific-Unnamed_120
Caption: 2011; Werling et al., 2016. The genes in these gene sets are summarized in **Supplementary Table 4**  Click here for additional data file
Genes (10): DDX51, TNK2, ERF, LPCAT3, LRCH1, TPPP, FAM13C, FNDC3A, SOAT1, MT3

Column: Table_4.XLSX-Glial_cell_type_specific-Unnamed_121
Caption: 2011; Werling et al., 2016. The genes in these gene sets are summarized in **Supplementary Table 4**  Click here for additional data file
Genes (9): LYST, PARVB, LRIG1, TMEM132C, FNIP2, MCCC2, FOLH1, ERMN, COL4A5

Column: Table_4.XLSX-Glial_cell_type_specific-Unnamed_122
Caption: 2011; Werling et al., 2016. The genes in these gene sets are summarized in **Supplementary Table 4**  Click here for additional data file
Genes (10): FMNL3, SLC12A2, MFGE8, FHIT, ACOT11, GH2, LRP10, ERMP1, FOLR2, COLEC11

Column: Table_4.XLSX-Glial_cell_type_specific-Unnamed_123
Caption: 2011; Werling et al., 2016. The genes in these gene sets are summarized in **Supplementary Table 4**  Click here for additional data file
Genes (9): GRM3, FADS6, LRP4, TMEM163, GABRA2, MYRF, LDLRAP1, FRRS1, GRB2

Column: Table_4.XLSX-Glial_cell_type_specific-Unnamed_124
Caption: 2011; Werling et al., 2016. The genes in these gene sets are summarized in **Supplementary Table 4**  Click here for additional data file
Genes (10): SORCS1, FAH, GALNT12, ZFAND3, ZNRF3, JAM3, CARMIL1, LXN, AAMP, RAPGEF5

Column: Table_4.XLSX-Glial_cell_type_specific-Unnamed_125
Caption: 2011; Werling et al., 2016. The genes in these gene sets are summarized in **Supplementary Table 4**  Click here for additional data file
Genes (10): NCAN, MMP14, TOX, MED24, PCNX2, LRRC2, RASGEF1B, EEIG1, GDPD3, DIP2B

Column: Table_4.XLSX-Glial_cell_type_specific-Unnamed_126
Caption: 2011; Werling et al., 2016. The genes in these gene sets are summarized in **Supplementary Table 4**  Click here for additional data file
Genes (10): PABIR2, GINS2, LRRC8A, AP1B1, ASPA, KLF15, CORO1A, TMOD1, RBMS3, SHC3

Column: Table_4.XLSX-Glial_cell_type_specific-Unnamed_127
Caption: 2011; Werling et al., 2016. The genes in these gene sets are summarized in **Supplementary Table 4**  Click here for additional data file
Genes (9): GNG8, RNASE1, LSAMP, DUSP5, SHISA9, LRCH4, SMAP2, DMP1, ATPSCKMT

Column: Table_4.XLSX-Glial_cell_type_specific-Unnamed_128
Caption: 2011; Werling et al., 2016. The genes in these gene sets are summarized in **Supplementary Table 4**  Click here for additional data file
Genes (10): LUZP2, FAM222A, AGTPBP1, ATRNL1, SLC39A8, GMFG, YPEL2, ELOVL2, APPL2, LRIG1

Column: Table_4.XLSX-Glial_cell_type_specific-Unnamed_129
Caption: 2011; Werling et al., 2016. The genes in these gene sets are summarized in **Supplementary Table 4**  Click here for additional data file
Genes (10): APBB2, CRYAB, TLCD3A, NDP, GNPDA1, LXN, ANLN, SSBP2, SLC16A3, FUT9

Column: Table_4.XLSX-Glial_cell_type_specific-Unnamed_130
Caption: 2011; Werling et al., 2016. The genes in these gene sets are summarized in **Supplementary Table 4**  Click here for additional data file
Genes (10): ASPH, CREM, VAV3, SNX29, MAPKAPK3, INSC, LPGAT1, GNS, CHL1, SACK1D

Column: Table_4.XLSX-Glial_cell_type_specific-Unnamed_131
Caption: 2011; Werling et al., 2016. The genes in these gene sets are summarized in **Supplementary Table 4**  Click here for additional data file
Genes (7): MBNL2, NCKAP5, FBXO32, CHST11, FXYD1, LILRB4, LDAF1

Column: Table_4.XLSX-Glial_cell_type_specific-Unnamed_132
Caption: 2011; Werling et al., 2016. The genes in these gene sets are summarized in **Supplementary Table 4**  Click here for additional data file
Genes (10): CSF1R, MVB12B, LYN, WWOX, PCDH7, SNX6, GLIS3, FBXO7, GPR160, MFAP3L

Column: Table_4.XLSX-Glial_cell_type_specific-Unnamed_133
Caption: 2011; Werling et al., 2016. The genes in these gene sets are summarized in **Supplementary Table 4**  Click here for additional data file
Genes (10): MGAT4C, MMGT1, IL11, LDLRAD3, SYNJ2, AOPEP, ZNRF2, GPR183, SLC30A10, FDPS

Column: Table_4.XLSX-Glial_cell_type_specific-Unnamed_134
Caption: 2011; Werling et al., 2016. The genes in these gene sets are summarized in **Supplementary Table 4**  Click here for additional data file
Genes (10): UST, AMOT, FEZ1, TMEM132D, PSEN1, PSKH1, GPR34, MPV17L2, LPCAT2, EPHB1

Column: Table_4.XLSX-Glial_cell_type_specific-Unnamed_135
Caption: 2011; Werling et al., 2016. The genes in these gene sets are summarized in **Supplementary Table 4**  Click here for additional data file
Genes (10): MERTK, MPPED2, CXCL2, MUC1, GPX3, WIPF1, FGD3, ADAP2, CDK19, AOX1

Column: Table_4.XLSX-Glial_cell_type_specific-Unnamed_136
Caption: 2011; Werling et al., 2016. The genes in these gene sets are summarized in **Supplementary Table 4**  Click here for additional data file
Genes (10): ARL15, MAP4K5, NADK2, FHDC1, KHDRBS3, SLC1A4, RRAS2, RGMA, GRN, MUC5B

Column: Table_4.XLSX-Glial_cell_type_specific-Unnamed_137
Caption: 2011; Werling et al., 2016. The genes in these gene sets are summarized in **Supplementary Table 4**  Click here for additional data file
Genes (9): FIGN, FYN, PTN, NDRG1, PPP1R3D, MAML2, NT5E, HAVCR2, BCAS1

Column: Table_4.XLSX-Glial_cell_type_specific-Unnamed_138
Caption: 2011; Werling et al., 2016. The genes in these gene sets are summarized in **Supplementary Table 4**  Click here for additional data file
Genes (9): MAPK10, NCAN, TRAF2, ALOX5, AGPAT4, DDAH1, HCK, FMNL2, TLN2

Column: Table_4.XLSX-Glial_cell_type_specific-Unnamed_139
Caption: 2011; Werling et al., 2016. The genes in these gene sets are summarized in **Supplementary Table 4**  Click here for additional data file
Genes (10): C1QA, NAT8, LIFR, UVRAG, NCKAP5, HCLS1, FNBP1, RNASE1, GPR37, SOX5

Column: Table_4.XLSX-Glial_cell_type_specific-Unnamed_140
Caption: 2011; Werling et al., 2016. The genes in these gene sets are summarized in **Supplementary Table 4**  Click here for additional data file
Genes (10): NRCAM, ANKIB1, HEXA, PIAS1, FOXN2, COL13A1, NPHS1, PLEKHA2, PDPN, AHCYL1

Column: Table_4.XLSX-Glial_cell_type_specific-Unnamed_141
Caption: 2011; Werling et al., 2016. The genes in these gene sets are summarized in **Supplementary Table 4**  Click here for additional data file
Genes (10): H2BC12, C1orf21, FJX1, FRMD8, RYBP, IKZF1, PIGA, MAML2, HEXB, NTSR2

Column: Table_4.XLSX-Glial_cell_type_specific-Unnamed_142
Caption: 2011; Werling et al., 2016. The genes in these gene sets are summarized in **Supplementary Table 4**  Click here for additional data file
Genes (9): MAP3K5, IL6ST, ARHGAP21, CROT, NLRP3, LITAF, FTH1, OAT, HK2

Column: Table_4.XLSX-Glial_cell_type_specific-Unnamed_143
Caption: 2011; Werling et al., 2016. The genes in these gene sets are summarized in **Supplementary Table 4**  Click here for additional data file
Genes (10): JAM3, MGP, ADAMTS17, FKBP10, ASB4, PAG1, HK3, C1QA, GAL3ST1, FAM184A

Column: Table_4.XLSX-Glial_cell_type_specific-Unnamed_144
Caption: 2011; Werling et al., 2016. The genes in these gene sets are summarized in **Supplementary Table 4**  Click here for additional data file
Genes (8): IRS2, GALNT6, DDAH1, MICALL1, HMOX1, USP6NL, PAQR7, FBXO2

Column: Table_4.XLSX-Glial_cell_type_specific-Unnamed_145
Caption: 2011; Werling et al., 2016. The genes in these gene sets are summarized in **Supplementary Table 4**  Click here for additional data file
Genes (10): CSGALNACT1, FOLH1, CLU, PAQR8, RASAL2, ZNF211, LRP1, GAMT, HPGD, PHLDA3

Column: Table_4.XLSX-Glial_cell_type_specific-Unnamed_146
Caption: 2011; Werling et al., 2016. The genes in these gene sets are summarized in **Supplementary Table 4**  Click here for additional data file
Genes (10): PIK3R5, GRAMD1C, HPGDS, IL12RB1, TSPAN15, CSMD2, PCED1B, GHDC, QDPR, THBS4

Column: Table_4.XLSX-Glial_cell_type_specific-Unnamed_147
Caption: 2011; Werling et al., 2016. The genes in these gene sets are summarized in **Supplementary Table 4**  Click here for additional data file
Genes (10): IGSF1, HPS3, ZFHX4, PDGFRL, PTBP2, DISC1, XKR4, ERGIC3, SMAD7, GJB1

Column: Table_4.XLSX-Glial_cell_type_specific-Unnamed_148
Caption: 2011; Werling et al., 2016. The genes in these gene sets are summarized in **Supplementary Table 4**  Click here for additional data file
Genes (9): GAB2, TMEM47, SIRT2, PELI2, GJC2, SMO, DLC1, HVCN1, ANO4

Column: Table_4.XLSX-Glial_cell_type_specific-Unnamed_149
Caption: 2011; Werling et al., 2016. The genes in these gene sets are summarized in **Supplementary Table 4**  Click here for additional data file
Genes (10): DOCK7, IER5, SERINC5, SIPA1L1, GJC3, PRKD1, PGM1, HS3ST5, B3GNT5, CCNYL1

Column: Table_4.XLSX-Glial_cell_type_specific-Unnamed_150
Caption: 2011; Werling et al., 2016. The genes in these gene sets are summarized in **Supplementary Table 4**  Click here for additional data file
Genes (10): CDHR3, PLAAT3, ST6GALNAC3, FAM110B, IGSF6, POLR3H, C1QC, TMEM51, GLOD4, IER3

Column: Table_4.XLSX-Glial_cell_type_specific-Unnamed_151
Caption: 2011; Werling et al., 2016. The genes in these gene sets are summarized in **Supplementary Table 4**  Click here for additional data file
Genes (10): TBC1D5, IKZF1, NTRK2, PACS2, SELENOP, GNA12, SLC24A3, PPP1R14B, PAX3, CHPT1

Column: Table_4.XLSX-Glial_cell_type_specific-Unnamed_152
Caption: 2011; Werling et al., 2016. The genes in these gene sets are summarized in **Supplementary Table 4**  Click here for additional data file
Genes (10): GNG7, ARPP21, PPP1R3D, CNMD, LAS1L, MIS18BP1, IL10RA, FA2H, CCN1, LRP4

Column: Table_4.XLSX-Glial_cell_type_specific-Unnamed_153
Caption: 2011; Werling et al., 2016. The genes in these gene sets are summarized in **Supplementary Table 4**  Click here for additional data file
Genes (9): ZHX3, CXCL14, GNG8, PPP1R3G, SRD5A1, CHD9, NCAM2, CHGB, IL16

Column: Table_4.XLSX-Glial_cell_type_specific-Unnamed_154
Caption: 2011; Werling et al., 2016. The genes in these gene sets are summarized in **Supplementary Table 4**  Click here for additional data file
Genes (9): IL18BP, HTR7, CSF3R, FOXO1, PRDX6, CTTNBP2, ENPP2, PYGB, GOLGA7

Column: Table_4.XLSX-Glial_cell_type_specific-Unnamed_155
Caption: 2011; Werling et al., 2016. The genes in these gene sets are summarized in **Supplementary Table 4**  Click here for additional data file
Genes (9): CYP4A11, TTYH1, GPD1, IL1A, PRKD1, GEM, ZDHHC9, STAG1, CNTNAP4

Column: Table_4.XLSX-Glial_cell_type_specific-Unnamed_156
Caption: 2011; Werling et al., 2016. The genes in these gene sets are summarized in **Supplementary Table 4**  Click here for additional data file
Genes (10): IL1B, ANKS1A, FBLN2, PROCA1, MAPK4, GPR155, BIN1, MTSS1, KCNJ16, ERMN

Column: Table_4.XLSX-Glial_cell_type_specific-Unnamed_157
Caption: 2011; Werling et al., 2016. The genes in these gene sets are summarized in **Supplementary Table 4**  Click here for additional data file
Genes (9): DPYSL3, SYTL2, RAB34, GPR158, IQGAP1, GPR37, MAST4, IFI16, IL4R

Column: Table_4.XLSX-Glial_cell_type_specific-Unnamed_158
Caption: 2011; Werling et al., 2016. The genes in these gene sets are summarized in **Supplementary Table 4**  Click here for additional data file
Genes (10): VDR, MAL, GPR62, RANBP3L, INPP5D, ANKDD1A, DBNDD2, ASAP1, LIX1, RUBCNL

Column: Table_4.XLSX-Glial_cell_type_specific-Unnamed_159
Caption: 2011; Werling et al., 2016. The genes in these gene sets are summarized in **Supplementary Table 4**  Click here for additional data file
Genes (10): IRAK4, GRB14, COLGALT2, ARHGAP25, RASA2, CRB1, MAOB, ACSL1, PRKD3, TANC2

Column: Table_4.XLSX-Glial_cell_type_specific-Unnamed_160
Caption: 2011; Werling et al., 2016. The genes in these gene sets are summarized in **Supplementary Table 4**  Click here for additional data file
Genes (10): GRHPR, FCHSD2, CRYAB, GNB4, PLD2, ASPH, IRF5, RB1, PYCR1, LANCL1

Column: Table_4.XLSX-Glial_cell_type_specific-Unnamed_161
Caption: 2011; Werling et al., 2016. The genes in these gene sets are summarized in **Supplementary Table 4**  Click here for additional data file
Genes (10): CEP85L, NDRG2, RAP1A, GSN, IRF8, PALM2AKAP2, RBM20, BUD23, CDH20, PTTG1

Column: Table_4.XLSX-Glial_cell_type_specific-Unnamed_162
Caption: 2011; Werling et al., 2016. The genes in these gene sets are summarized in **Supplementary Table 4**  Click here for additional data file
Genes (10): RCN2, LGR4, USP54, NFIA, RORB, ITGAM, SPRED1, TRPV6, SERINC5, GSS

Column: Table_4.XLSX-Glial_cell_type_specific-Unnamed_163
Caption: 2011; Werling et al., 2016. The genes in these gene sets are summarized in **Supplementary Table 4**  Click here for additional data file
Genes (9): LRRTM3, PIK3R3, MCC, ITGB2, GYG1, SEMA4D, PCSK5, PSG3, RELT

Column: Table_4.XLSX-Glial_cell_type_specific-Unnamed_164
Caption: 2011; Werling et al., 2016. The genes in these gene sets are summarized in **Supplementary Table 4**  Click here for additional data file
Genes (10): TMCC3, COBL, HCK, PDE7B, FARS2, POC1B-GALNT4, HAUS3, RGMA, SAMD4A, ITSN1

Column: Table_4.XLSX-Glial_cell_type_specific-Unnamed_165
Caption: 2011; Werling et al., 2016. The genes in these gene sets are summarized in **Supplementary Table 4**  Click here for additional data file
Genes (10): HIPK2, HAUS5, TNFSF12, RGS20, TAFA2, GABRG1, TBC1D4, CTSS, CAMK2G, JMJD1C

Column: Table_4.XLSX-Glial_cell_type_specific-Unnamed_166
Caption: 2011; Werling et al., 2016. The genes in these gene sets are summarized in **Supplementary Table 4**  Click here for additional data file
Genes (10): HIP1, LRP4, GATA1, KCNT2, DOCK4, KDM2B, MITF, HCN2, RHBDF2, RLBP1

Column: Table_4.XLSX-Glial_cell_type_specific-Unnamed_167
Caption: 2011; Werling et al., 2016. The genes in these gene sets are summarized in **Supplementary Table 4**  Click here for additional data file
Genes (10): FADS2, OTUD7A, RNF180, HINT3, KHK, DCLK2, ANKRD28, GSS, PLCG2, PTH

Column: Table_4.XLSX-Glial_cell_type_specific-Unnamed_168
Caption: 2011; Werling et al., 2016. The genes in these gene sets are summarized in **Supplementary Table 4**  Click here for additional data file
Genes (9): PTPRD, HEPH, AFF1, NFIB, ROM1, LAIR1, ALDH1A2, SECISBP2L, HIP1R

Column: Table_4.XLSX-Glial_cell_type_specific-Unnamed_169
Caption: 2011; Werling et al., 2016. The genes in these gene sets are summarized in **Supplementary Table 4**  Click here for additional data file
Genes (10): SLC6A11, TRIO, AK5, CSH2, LAPTM5, RERG, EMILIN2, SCARA3, TGFBR2, HIPK2

Column: Table_4.XLSX-Glial_cell_type_specific-Unnamed_170
Caption: 2011; Werling et al., 2016. The genes in these gene sets are summarized in **Supplementary Table 4**  Click here for additional data file
Genes (10): CDH10, SDSL, H2BC14, PICALM, SLC24A2, NIPBL, TPCN1, ATP1B2, LAT2, SSTR3

Column: Table_4.XLSX-Glial_cell_type_specific-Unnamed_171
Caption: 2011; Werling et al., 2016. The genes in these gene sets are summarized in **Supplementary Table 4**  Click here for additional data file
Genes (10): LCP1, RUNX2, SESN3, ADD3, SFXN5, H2BC11, DSCAML1, HMGCS1, ATG4C, BRCA1

Column: Table_4.XLSX-Glial_cell_type_specific-Unnamed_172
Caption: 2011; Werling et al., 2016. The genes in these gene sets are summarized in **Supplementary Table 4**  Click here for additional data file
Genes (9): LCP2, ACSL6, PLXNB1, SORL1, SKIDA1, LRRN1, ZSWIM6, ZNF638, ARHGAP12
